Gene lists read by software from the paper's tables and supplementary files (Rummagene). Names were converted to human gene symbols, whatever the organism studied; row order is not kept.

Genes (43): FN1 F12 PROS1 SERPINA1 TF APOA4 LYZ APOC2 FGA CFB PON1 APOE FGG CFI APOA2 AHSG APOA1 C9 APOC3 ORM1 HP LRG1 SERPINA3 PLTP APOM C1QB APOB GSN AFM ALB PZP ATRN LBP FGB C5 SERPINF1 A1BG CST3 SERPINA4 RBP4 SERPINF2 HABP2 BCHE
Column: ijms-27-00015.nxml-Table_1-Gene_Code

Genes (13): LBP ORM1 APOA4 TF PZP FN1 A1BG TTR HP APOE SERPINA7 BCHE F12
Column: ijms-27-00015.nxml-Table_2-Gene_Code

Paper: PMC12786224
